Gene lists read by software from the paper's tables and supplementary files (Rummagene). Names were converted to human gene symbols, whatever the organism studied; row order is not kept.

Genes (36): ADGRL2, AGER, CSAG1, CSAG2, CSAG3, FAR2, GABRA3, GALM, KRABD1, LDHB, MAGEA2, MAGEA2B, MAGEA3, MAGEA6, MYPN, NAA11, NECTIN3, NRG3, PCDH17, PCDH9, PDZD2, PIK3C2G, RERGL, RIMS1, ROBO1, RORB, SEMA3D, SLIT2, SPANXA1, SPANXA2, TENM1, TNFRSF14, UGT1A1, UGT1A6, VIM, ZSCAN18
Column: 13046_2023_2747_MOESM1_ESM.pdf-0-Genes
Caption: were found to correlate with a worse progression free interval (PFI) in ER-positive (Fig. **1**)  Additional file 1: Up-regulated genes (log2FC ≥ 0.5, p < 0.05) in MCF7/RAGE respect to MCF7/wt cells from RNA-seq

Genes (37): ADGRL2, AGER, CSAG1, CSAG2, CSAG3, CYP2B6, FAR2, GABRA3, GALM, KRABD1, LDHB, MAGEA2, MAGEA2B, MAGEA3, MAGEA6, MYPN, NAA11, NECTIN3, NRG3, PCDH17, PCDH9, PDZD2, PIK3C2G, RERGL, RIMS1, ROBO1, RORB, SEMA3D, SLIT2, SPANXA1, SPANXA2, TENM1, TNFRSF14, UGT1A1, UGT1A6, VIM, ZSCAN18
Column: 13046_2023_2747_MOESM1_ESM.pdf-0-Symbol

Genes (37): AKR1C2, ALCAM, CAMK2D, COL12A1, CT45A1, CT45A2, CT45A9, CTF1, DIO1, DMD, FLT3, GPNMB, HMOX1, LPAR5, LRFN5, MAGEA12, MITF, MUC5AC, MXRA5, NR2F1, OR2V2, PALMD, PCDHA10, PCDHB5, PCDHGB4, PLA2G3, PSCA, RADX, SLC6A14, ST6GAL1, UGT1A10, UGT1A4, WDFY4, ZFP28, ZNF615, ZNF727, ZNF773
Column: 13046_2023_2747_MOESM1_ESM.pdf-1-ENSG00000196139

Genes (38): AKR1C2, ALCAM, CAMK2D, COL12A1, CT45A1, CT45A2, CT45A9, CTF1, DIO1, DMD, FLT3, GPNMB, HMOX1, LPAR5, LRFN5, MAGEA12, MITF, MUC5AC, MXRA5, NR2F1, OR2V2, PALMD, PCDHA10, PCDHB5, PCDHGB4, PLA2G3, PSCA, RADX, RFLNA, SLC6A14, ST6GAL1, UGT1A10, UGT1A4, WDFY4, ZFP28, ZNF615, ZNF727, ZNF773
Column: 13046_2023_2747_MOESM1_ESM.pdf-1-AKR1C3

Genes (41): ABCC2, AOX1, C9orf152, CHST3, CPZ, CREB3L1, DHRS3, ENTPD1, EPHA3, FGD3, FOSL1, FSTL5, GABARAPL1, GDF15, GNPDA2, GPR68, GULP1, KCNK2, MAP2K6, NAT1, NOTUM, NPTX1, NREP, NRXN3, NUPR1, PCDHA3, PTGR1, RBM24, RUNX1T1, SCIN, TM4SF1, TMPRSS2, TNFSF15, WNT11, ZNF264, ZNF350, ZNF525, ZNF577, ZNF613, ZNF71, ZNF98
Column: 13046_2023_2747_MOESM1_ESM.pdf-2-ENSG00000109610; 13046_2023_2747_MOESM1_ESM.pdf-2-SOD3

Genes (40): ADAMTS17, ADM, CERK, CT45A5, CYP2S1, DOCK11, DSC2, FHL2, FOLH1, GALC, GATA4, GPC6, HMCN1, HOXC10, HPGD, INHBB, L3MBTL3, MAN1A1, NCAM2, NPY1R, P2RY6, P3H3, PARP10, PCDH19, PSD3, S100P, SCNN1A, SGCG, SLC16A5, SLC35E4, TRIM47, UNC5C, WDR72, ZNF43, ZNF432, ZNF563, ZNF568, ZNF614, ZNF701, ZNF836
Column: 13046_2023_2747_MOESM1_ESM.pdf-3-ENSG00000136167; 13046_2023_2747_MOESM1_ESM.pdf-3-LCP1

Genes (41): ABCC4, ACSL1, ACSL4, ADAM9, BRINP3, C1orf115, C2orf72, C3orf52, CCSER1, CPS1, CRACDL, EML5, GSTA4, HEY2, HRK, IL20, ITPRIPL2, JUN, LIN7A, LMO7, LURAP1L, MFAP3L, PGM5, PIK3IP1, PPT1, PYGO1, RPL34, RTN4R, S1PR3, SGPP1, SLC16A1, SLC2A13, SLC7A8, SP1, SPATA7, SPOCD1, SUSD3, TEX14, TGFB2, TLCD4, TSPO
Column: 13046_2023_2747_MOESM1_ESM.pdf-4-ENSG00000179023; 13046_2023_2747_MOESM1_ESM.pdf-4-KLHDC7A

Genes (39): A4GALT, ABTB3, AQP3, ASPHD1, CDYL2, CKB, CT45A10, CXCR4, DRAM1, EFNB2, EXOSC4, FST, HCAR1, HERC4, HIVEP3, HSD17B11, INPP5J, KLF4, NAALADL2, PDE4A, PLEKHA5, PTDSS2, PTPRG, RAI14, RESF1, RPL8, RPLP2, SHISA2, SLITRK6, SNX25, TACC2, TAFA5, TNC, TXNRD1, ZNF16, ZNF420, ZNF548, ZNF841, ZNF91
Column: 13046_2023_2747_MOESM1_ESM.pdf-5-ENSG00000107731; 13046_2023_2747_MOESM1_ESM.pdf-5-UNC5B

Genes (38): ACAA2, AXIN1, BAG2, CMTM8, CNN2, COMMD5, DUSP4, EDN1, EPHA2, EXT1, GSR, H2AC25, IFITM1, LINGO1, MAF1, MGST1, MME, NCR3LG1, OSTC, PDXP, PLEKHF1, PPP2CB, PSTPIP2, PTPN21, RILP, RPL21, RPL27A, SESTD1, SHISA9, SLC33A2, TACC1, TET2, THEM6, TSKU, UBL3, UGDH, ZNF468, ZNF616
Column: 13046_2023_2747_MOESM1_ESM.pdf-6-ENSG00000101974; 13046_2023_2747_MOESM1_ESM.pdf-6-ATP11C

Genes (39): AFF3, ARHGAP39, BOP1, CBFA2T3, CDC20, CDC42EP1, EEF1D, EFNA5, EGLN2, EIF3H, FDFT1, FGD1, FOXN3, HGH1, HPDL, IFT25, ITGA5, JRK, LIMK2, MVP, NCK2, NDRG1, NFIA, PAPSS2, PPP3CA, PRKCH, RAMP1, RNF144B, SDC2, SINHCAF, SIX1, SLC52A2, SLC6A8, SLC9D1, ST8SIA4, TENM3, TKT, TPT1, ZNRF3
Column: 13046_2023_2747_MOESM1_ESM.pdf-7-ENSG00000120896; 13046_2023_2747_MOESM1_ESM.pdf-7-SORBS3

Genes (40): AEN, ARFIP2, ATP8B1, C8orf76, CAPN2, CMBL, DEAF1, DUSP8, EIF3F, EIF3L, ELF3, EPAS1, FBXL16, HMBOX1, HSF1, IGF2BP2, LARP7, MAL2, OGFRL1, OSBPL9, PDE3B, PGAP6, PGCKA1, POLR1D, PRPS1, PUSL1, RCC1, RHOBTB2, RNF223, RPL13A, RPS6, SGMS1, SLC25A30, STARD13, SWAP70, TNFRSF10B, TOP1MT, TXNDC16, ZNF772, ZSCAN2
Column: 13046_2023_2747_MOESM1_ESM.pdf-8-ENSG00000256771; 13046_2023_2747_MOESM1_ESM.pdf-8-ZNF253

Genes (41): AGAP1, ARHGEF38, ASAH1, BBC3, BRI3, CCDC88C, EEIG1, ELOVL5, FAM110B, GRINA, HEBP1, HIGD1A, HOXC11, KLHL8, MAP3K14, MEX3D, MOB2, MRPL23, MTUS1, NAIF1, ORC1, PCDHB2, PLCH1, RAI2, RHOQ, RHOU, RPL18A, RPL22, RPS2, SEC24B, SLC12A2, SLC25A33, SMAGP, TAOK3, TBC1D4, TNFRSF10A, YBX1, ZNF100, ZNF440, ZNF524, ZNF623
Column: 13046_2023_2747_MOESM1_ESM.pdf-9-ENSG00000137203; 13046_2023_2747_MOESM1_ESM.pdf-9-TFAP2A

Genes (41): ADAMTS19, AP1AR, AP1S2, ARHGAP18, ATP13A3, BAG1, BIK, CD276, CERS4, CLTA, EEF2, ELOVL6, EXTL3, FGFR1, FHL1, FREM2, HES1, KAZN, KIAA2013, MECOM, NCOA7, NUDT15, NUFIP1, ODC1, PHRF1, PIM3, PPP1R15A, PROSER1, PTP4A1, RFC3, RPL5, RPS28, RPS9, SAE1, SAMD12, SOX4, TIMM13, XRN2, YBX3, ZC3H3, ZFTRAF1
Column: 13046_2023_2747_MOESM1_ESM.pdf-10-ENSG00000104290; 13046_2023_2747_MOESM1_ESM.pdf-10-FZD3

Genes (41): ABCB7, ACSS3, ADD3, BCAS3, CPTP, CTSH, CYC1, DERL1, EEF1A1, EIF4EBP1, ERBB4, GNL3, GTF2F2, KBTBD6, KLF9, LANCL1, METRN, MLST8, NEDD4L, NETO2, NUDT9, OPN3, PDE8A, PDXDC1, PER3, PITX1, SAMD8, SBNO2, SCARA3, SGMS2, SPATS2L, TBX2, TFPI, TUSC3, TYW3, WEE1, ZC3H13, ZNF195, ZNF581, ZNF7, ZNF778
Column: 13046_2023_2747_MOESM1_ESM.pdf-11-ENSG00000104221; 13046_2023_2747_MOESM1_ESM.pdf-11-BRF2

Genes (39): ACSS1, AGO2, ALG5, AREG, CDR2, DVL1, GAN, GPALPP1, GTF2E2, HNRNPA1, JAK2, KITLG, LNX2, LRRC41, LRRC42, MACROH2A2, NQO1, PAN3, PHF5A, PKP2, POLR2L, PPFIBP2, PQBP1, PYROXD1, RPL3, RPL36, RPL4, SCRIB, SERBP1, SIGMAR1, SLC17A5, SLC26A2, SMIM26, SNX5, STEAP3, THOP1, TIMM10B, USP3, ZHX1
Column: 13046_2023_2747_MOESM1_ESM.pdf-12-ENSG00000204899

Genes (38): ACSS1, ALG5, AREG, CDR2, DVL1, GAN, GPALPP1, GTF2E2, HNRNPA1, JAK2, KITLG, LNX2, LRRC41, LRRC42, MACROH2A2, NQO1, PAN3, PHF5A, PKP2, POLR2L, PPFIBP2, PQBP1, PYROXD1, RPL3, RPL36, RPL4, SCRIB, SERBP1, SIGMAR1, SLC17A5, SLC26A2, SMIM26, SNX5, STEAP3, THOP1, TIMM10B, USP3, ZHX1
Column: 13046_2023_2747_MOESM1_ESM.pdf-12-MZT1

Genes (41): ADSL, ARHGAP35, ARHGDIG, ATAD3A, BET1L, CABLES1, CCDC117, COG6, CTNND2, DGKH, ERMP1, GPAA1, HMGCS1, HSD17B14, IER5, KIAA1958, MROH1, NDC1, NINL, NPC2, PPM1E, PPM1K, RAVER2, RLF, RPS17, RPS8, SARAF, SIAH2, SKP2, SLC35A3, SREBF2, TAF10, TANC1, TC2N, UFM1, VWA8, WASF3, WBP4, ZDHHC7, ZNF251, ZNF622
Column: 13046_2023_2747_MOESM1_ESM.pdf-13-ENSG00000122033; 13046_2023_2747_MOESM1_ESM.pdf-13-MTIF3

Genes (41): ALDH3B2, AP2A2, ARHGEF18, ARL4A, BAG4, BAX, CD151, CD81, CDT1, CYB5R3, DCTN6, DDHD2, DENND5A, ENAH, GATD1, GNB1, HAUS6, HMGA1, HSCB, INSIG2, KBTBD7, LSM1, PRDX1, PSMB2, PUF60, RPL37, RPS11, RPS12, RPS19, RPSA, RRBP1, SESN2, SMAD4, STOM, TALDO1, TNRC6B, TP53I11, TSC22D1, UBE2D1, UQCRH, XPO7
Column: 13046_2023_2747_MOESM1_ESM.pdf-14-ENSG00000168743; 13046_2023_2747_MOESM1_ESM.pdf-14-NPNT

Genes (41): AKAP11, ATP1B1, CAMSAP3, CARD19, CARM1, CCDC85B, CMPK1, COG3, ECSIT, ESD, FTL, GAR1, HSPB8, JPT2, KRT7, LGR4, LIMA1, NOB1, PACSIN2, PAPSS1, PES1, PKN1, RAB18, RAP1GAP, RHOG, RMND5A, RPL14, RSL1D1, SACK1H, SELENOO, SLC12A7, SMIM14, TACSTD2, TMEM41B, TP53BP2, TRIM2, TRIR, VPS28, WRN, ZNF358, ZNF629
Column: 13046_2023_2747_MOESM1_ESM.pdf-15-ENSG00000131941; 13046_2023_2747_MOESM1_ESM.pdf-15-RHPN2

Genes (41): AKIRIN1, AURKAIP1, CCNI, CDC34, CDK8, CFAP97, DAPK3, EEF1B2, EIF3D, EPB41, EPPK1, FAM91A1, HS1BP3, IGBP1, IPO5, JUND, KREMEN1, LIMS1, MARK4, MRPL37, MSX2, NEDD9, NOP53, NTAQ1, POMP, PRMT2IP, RNF6, RPL31, RPLP0, RPLP1, RPS15A, RPS23, RPS24, RPS5, SGTA, SHARPIN, ST13, THOC5, TSSC4, USP24, VDAC2
Column: 13046_2023_2747_MOESM1_ESM.pdf-16-ENSG00000078674; 13046_2023_2747_MOESM1_ESM.pdf-16-PCM1

Genes (14): B3GALNT1, CHSY1, CIB1, GALNT3, HMOX2, MPG, MYSM1, NAA20, NT5DC2, OSER1, PCLAF, RAB17, SPNS1, ZNF703
Column: 13046_2023_2747_MOESM1_ESM.pdf-17-ENSG00000126777; 13046_2023_2747_MOESM1_ESM.pdf-17-KTN1

Genes (36): ADCY5, ADORA1, ARL11, ARMCX1, BCL2L10, BFSP2, CA8, CALB2, CLSTN2, CPE, CST9, CYP46A1, DOCK10, DRD1, ENPP4, GDAP1, GRIK3, KNDC1, KRT13, KRT81, MTMR7, MYLK, MYRIP, PGR, RCSD1, RIN1, SCUBE2, SLC12A8, SLC5A8, SOX2, SYCP2, SYNPO2, TGFB1I1, TIMP3, XYLT1, ZMAT1
Column: 13046_2023_2747_MOESM2_ESM.pdf-0-Genes
Caption: On the basis of previous evidence showing the involvement of RAGE in BC progression [**2**]  Additional file 2: Down-regulated genes (log2FC ≤ -0.5, p < 0.05) in MCF7/RAGE respect to MCF7/wt cells from RNA-seq

Genes (37): ADCY5, ADORA1, ARL11, ARMCX1, BCL2L10, BFSP2, CA8, CALB2, CLSTN2, CPE, CST9, CYP46A1, DOCK10, DRD1, ENPP4, GDAP1, GRIK3, KNDC1, KRT13, KRT81, MTMR7, MYLK, MYRIP, PAK6, PGR, RCSD1, RIN1, SCUBE2, SLC12A8, SLC5A8, SOX2, SYCP2, SYNPO2, TGFB1I1, TIMP3, XYLT1, ZMAT1
Column: 13046_2023_2747_MOESM2_ESM.pdf-0-Symbol

Genes (40): ABLIM3, AFAP1L2, ARMCX6, B3GALT4, BAIAP3, BST2, CNNM1, CNTNAP2, COL11A2, CPLANE1, CTSF, DAB2, DGAT2, EPHB6, HYI, IFIT1, KIF12, LGALS3BP, MAOA, MST1, NBPF6, NFKBIZ, NMNAT2, PDZK1, PLEKHH2, PPFIA4, PPP1R3C, PRRT4, RERG, RIMS2, SAP25, SETBP1, SLFN5, SMKR1, SMOC2, SUSD4, TMEM139, UPK3B, ZMYND10, ZNF827
Column: 13046_2023_2747_MOESM2_ESM.pdf-1-ENSG00000169894

Genes (41): ABLIM3, AFAP1L2, ARMCX6, B3GALT4, BAIAP3, BST2, CNNM1, CNTNAP2, COL11A2, CPLANE1, CTSF, DAB2, DGAT2, EPHB6, HYI, IFIT1, KIF12, LGALS3BP, MAOA, MST1, NBL1, NBPF6, NFKBIZ, NMNAT2, PDZK1, PLEKHH2, PPFIA4, PPP1R3C, PRRT4, RERG, RIMS2, SAP25, SETBP1, SLFN5, SMKR1, SMOC2, SUSD4, TMEM139, UPK3B, ZMYND10, ZNF827
Column: 13046_2023_2747_MOESM2_ESM.pdf-1-MUC3A

Genes (37): ABHD1, ADCY1, AEBP1, APOE, ARMCX3, BEND7, C2CD4C, CACNG4, CDV3, DNAAF11, DNAAF4, ENPP5, FGFBP2, GNG13, GPER1, GPR39, HRH2, IRF9, KCNK5, MAP2, OAS1, OPRL1, PABPC1L, PARM1, PLEKHB1, PLXND1, PRAME, PTGER3, RAB6B, SGPP2, SLC4A3, TFR2, THRB, TNFRSF19, TNFRSF25, UBE2L6, USP43
Column: 13046_2023_2747_MOESM2_ESM.pdf-2-ENSG00000108515; 13046_2023_2747_MOESM2_ESM.pdf-2-ENO3

Genes (39): ACACB, ALOX15, AP3B2, ARHGAP33, BSCL2, CALCR, CARMIL3, CATSPERG, CCDC74A, CEP126, COL1A1, CPNE4, CRISPLD1, DNAAF3, DPY19L1, DYRK1B, HLA-F, IRF5, ITPR1, JAZF1, KCNH2, LRRC37A3, MICALL2, MYO15B, N4BP3, NBPF4, NECAB1, NES, PARD3B, PPM1J, RAPGEF5, RPRM, SLC39A6, TCAF2, TGFBR2, THEM4, ULBP1, USP51, VIPR1
Column: 13046_2023_2747_MOESM2_ESM.pdf-3-ENSG00000185507

Genes (40): ACACB, ALOX15, AP3B2, ARHGAP33, BSCL2, CALCR, CARMIL3, CATSPERG, CCDC74A, CEP126, COL1A1, CPNE4, CRISPLD1, DNAAF3, DPY19L1, DYRK1B, HLA-F, IRF5, ITPR1, JAZF1, KCNH2, LRRC37A3, MICALL2, MYO15B, N4BP3, NBPF4, NECAB1, NES, NOX5, PARD3B, PPM1J, RAPGEF5, RPRM, SLC39A6, TCAF2, TGFBR2, THEM4, ULBP1, USP51, VIPR1
Column: 13046_2023_2747_MOESM2_ESM.pdf-3-IRF7

Genes (39): ABCC8, ACADVL, ACHE, ALOXE3, APLP1, CLSTN3, COL27A1, DOC2A, ENTPD8, FAM156B, FILIP1L, GMPR, GNA14, HSF4, IDUA, IFI6, INHA, LYPD1, LYPD6B, MALRD1, MAMDC4, MC1R, MTMR11, NDRG2, PAPLN, PDZD4, PLCL1, PROCA1, RASD1, RIMBP3, SCN1B, SEMA3A, SLC7A2, TMEM63C, TTLL3, TUBG2, UNC5A, YBX2, YJEFN3
Column: 13046_2023_2747_MOESM2_ESM.pdf-4-ENSG00000071246; 13046_2023_2747_MOESM2_ESM.pdf-4-VASH1

Genes (36): ABCC3, ACADS, AJM1, APBB3, ARHGEF25, ATG16L2, BRSK1, CCDC136, COL28A1, COL5A1, CPAMD8, DTX3, FADS2, FTO, MGP, MLXIPL, NEK11, NFATC2, NFATC4, NOXA1, OLFM2, PAQR5, PILRB, PLXNB3, PODXL, PRPF40B, RASA4, RSPH1, SALL4, SDK1, SIDT1, SLC16A6, SLC29A4, SPEG, TH, ZFHX2
Column: 13046_2023_2747_MOESM2_ESM.pdf-5-ENSG00000113448; 13046_2023_2747_MOESM2_ESM.pdf-5-PDE4D

Genes (38): ABCA12, ACKR3, ADAMTS9, AMH, ARSD, CFAP44, CTSK, DENND2C, DHRS2, DMXL2, FMNL3, FSD1, GOLGA7B, GPR143, GPR176, GVQW3, ID1, JMJD7-PLA2G4B, JPH1, KLHL35, LMLN, MGAT5B, MNMIP1, NFU1, OLFM1, PRR15, RASA4B, SCCPDH, SGSM2, SLC22A15, ST3GAL5, SULT1A3, TENT5C, TNIK, TNS1, TRIM46, VAT1, ZDHHC11
Column: 13046_2023_2747_MOESM2_ESM.pdf-6-ENSG00000163584; 13046_2023_2747_MOESM2_ESM.pdf-6-RPL22L1

Genes (40): ACAD11, ARHGEF19, BEX3, CCDC78, CELSR1, CGNL1, CKLF, COL6A2, COX6C, CPT1B, CYP1B1, DNM1, EEF1A2, EEIG2, ELP2, FBXL8, GHDC, GOLGA8B, HIP1, ISG15, ITGAE, KCTD11, LRRN2, MDP1, MMP16, MUC5B, NEK8, NLGN2, NUDT6, PPP1R3E, PXDN, RCAN1, RGL3, SDR42E1, SHFL, SLC9A2, SNX21, SOCS3, TAPBPL, TSPAN33
Column: 13046_2023_2747_MOESM2_ESM.pdf-7-ENSG00000160781; 13046_2023_2747_MOESM2_ESM.pdf-7-PAQR6

Genes (39): ABCA5, ABHD14A, ANKRD34A, ANKS1B, APBB2, CAPS, COL5A2, ETNK2, F8, FGF11, GLDN, GOLGA8A, GOLT1A, JPH3, KIF5C, KRABD2, LDHD, LTBP2, LYRM9, MRNIP, NEK5, NOL4L, P2RX2, PACSIN1, PAQR7, PCDHGB5, PLEKHG5, PRRT2, SLC46A1, SSPN, SYTL5, TBC1D9, TMEM107, ULBP2, VEPH1, WDR90, WIPF1, ZIC4, ZNF862
Column: 13046_2023_2747_MOESM2_ESM.pdf-8-ENSG00000117016; 13046_2023_2747_MOESM2_ESM.pdf-8-RIMS3

Genes (38): AMZ1, ANO9, APH1B, CHMP4A, CLDN15, CTC1, CYB5D2, DLG4, EFNB3, EGR1, EME2, EVL, GFRA1, HPN, ICA1L, KIAA0040, KRT15, KRTCAP3, LAGE3, MAP3K12, MAST1, MOK, OTULINL, PDE10A, PDE9A, PHYH, PRKAR2B, PTK6, RAP1GAP2, SEMA4A, SH3BP5, SHISA4, SP110, SYT12, TMEM178B, TNK1, ZBTB4, ZNF891
Column: 13046_2023_2747_MOESM2_ESM.pdf-9-ENSG00000100478; 13046_2023_2747_MOESM2_ESM.pdf-9-AP4S1

Genes (38): ADAMTS13, ADAP1, AP1G2, ARHGEF40, BMF, CAMK2B, CAMTA2, CDK5RAP3, CELSR2, CSRP1, DLL1, DMTF1, ECH1, FAM161B, FBXO2, FEZ1, FKBP11, GIGYF1, KREMEN2, LBHD1, MICB, MINK1, MPP2, NUDT17, NXPH4, PCK2, PCOLCE, PRRT3, RAB15, SALL2, SFMBT2, SOBP, SYNGAP1, THBD, THBS1, TMEM64, UPK2, WDR91
Column: 13046_2023_2747_MOESM2_ESM.pdf-10-ENSG00000131171; 13046_2023_2747_MOESM2_ESM.pdf-10-SH3BGRL

Genes (39): ABTB1, AGFG2, ANXA9, ATP6V1C2, CERCAM, CGREF1, CHLSN, CXCL16, ENPP1, FRK, GSAP, H4C15, LACTB, LPIN3, LRP1, MGLL, MMAA, MORN4, MPDZ, NPHP3, ORAI2, PBDC1, PKIA, PLXDC2, RAB9B, RAPGEFL1, SGCE, SRCIN1, TDRD5, TFF1, TIMP2, TMEM154, TRIM52, TRPV1, U2AF1L4, VAMP2, ZNF594, ZNF789, ZP3
Column: 13046_2023_2747_MOESM2_ESM.pdf-11-ENSG00000164855

Genes (40): ABTB1, AGFG2, ANXA9, ATP6V1C2, CERCAM, CGREF1, CHLSN, CXCL16, ENPP1, FRK, GSAP, H4C15, LACTB, LPIN3, LRP1, MGLL, MMAA, MORN4, MPDZ, MT-CO2, NPHP3, ORAI2, PBDC1, PKIA, PLXDC2, RAB9B, RAPGEFL1, SGCE, SRCIN1, TDRD5, TFF1, TIMP2, TMEM154, TRIM52, TRPV1, U2AF1L4, VAMP2, ZNF594, ZNF789, ZP3
Column: 13046_2023_2747_MOESM2_ESM.pdf-11-TMEM184A

Genes (36): ACBD7, ASMTL, ATP2A3, BBOF1, CCDC14, CCDC159, CDK10, CEP41, DENND2D, DHRS4, DHRS4L2, DMKN, EXOC4, FADS3, FBF1, FCHSD1, GSN, LMCD1, MAPT, MAST4, NBN, OTUD6B, PADI2, PCLO, PDLIM7, PLEK2, POT1, RTEL1, SLC27A3, SRGAP3, TCEAL3, TEP1, TMEM229B, TRAPPC14, WSB1, ZBED6
Column: 13046_2023_2747_MOESM2_ESM.pdf-12-ENSG00000134107

Genes (37): ACBD7, ASMTL, ATP2A3, BBOF1, CCDC14, CCDC159, CDK10, CEP41, DENND2D, DHRS4, DHRS4L2, DMKN, EXOC4, FADS3, FBF1, FCHSD1, GSN, LMCD1, MAPT, MAST4, NBN, OTUD6B, PADI2, PCLO, PDLIM7, PLEK2, POT1, RTEL1, SLC27A3, SRGAP3, TCEAL3, TEP1, TMEM229B, TRAPPC14, WSB1, ZBED6, ZNF117
Column: 13046_2023_2747_MOESM2_ESM.pdf-12-BHLHE40

Genes (37): C6orf141, CACNA1D, CAMK2N1, CCNL1, CD109, CRABP2, CRYBG1, CYP2R1, CYP2U1, DECR1, ELAPOR1, EPHA1, FUZ, GABBR1, GNB5, H4C14, KCTD7, LPIN2, LRCH4, LZTR1, MCC, PAFAH1B1, PLXNA3, PROSER3, PSME2, RAB31, REEP2, REXO5, RIGI, RMDN1, RNF150, SEMA4F, SEPTIN3, SHPK, STX8, TLCD2, ZFP36L2
Column: 13046_2023_2747_MOESM2_ESM.pdf-13-ENSG00000012171; 13046_2023_2747_MOESM2_ESM.pdf-13-SEMA3B

Genes (39): ABCB9, ABHD4, ASIC1, ATXN7L1, C1orf21, CAPZB, CLIP2, CSAD, CYB5D1, DERL2, ETFDH, LMTK1, MEGF6, MEST, NAA38, NBEAL2, NBPF9, NUDT16, OAS3, OTUB2, PAN2, PARP3, PC, PDP1, PIAS3, PLEKHG2, PLSCR3, RGS19, RMND5B, SPATA20, STK36, SYNJ2, TAP2, THBS3, VPS35L, WRAP53, ZDHHC23, ZDHHC4, ZFP90
Column: 13046_2023_2747_MOESM2_ESM.pdf-14-ENSG00000081307

Genes (40): ABCB9, ABHD4, ASIC1, ATXN7L1, C1orf21, CAPZB, CLIP2, CSAD, CYB5D1, DERL2, ETFDH, LMTK1, MEGF6, MEST, NAA38, NBEAL2, NBPF9, NUDT16, OAS3, OTUB2, PAN2, PARP3, PC, PDP1, PIAS3, PLEKHG2, PLSCR3, RGS19, RMND5B, SPATA20, STK36, SULT1A4, SYNJ2, TAP2, THBS3, VPS35L, WRAP53, ZDHHC23, ZDHHC4, ZFP90
Column: 13046_2023_2747_MOESM2_ESM.pdf-14-UBA5

Genes (39): ARHGAP4, ARRB2, ATP2B4, BTBD6, CEMIP, CNTROB, COPG2, CRLF1, CYREN, EPB41L1, GYG2, HELZ2, KAT2B, KCNN4, KHK, KIFC2, LENG8, MAP4K2, METTL17, MOV10, NEURL4, PCMTD2, PDCD4, PRRT1, RASA3, ROGDI, RSRP1, SHROOM2, SLC25A42, SLC49A4, SRR, SRRM3, TCEA2, TIAM1, VGF, WDR27, XRRA1, ZBED8L, ZNF512B
Column: 13046_2023_2747_MOESM2_ESM.pdf-15-ENSG00000086300

Genes (41): ARHGAP4, ARRB2, ATP2B4, BTBD6, CEMIP, CNTROB, COPG2, CRLF1, CYREN, EPB41L1, GYG2, HELZ2, HOMEZ, KAT2B, KCNN4, KHK, KIFC2, LENG8, MAP4K2, METTL17, MOV10, MT-ATP8, NEURL4, PCMTD2, PDCD4, PRRT1, RASA3, ROGDI, RSRP1, SHROOM2, SLC25A42, SLC49A4, SRR, SRRM3, TCEA2, TIAM1, VGF, WDR27, XRRA1, ZBED8L, ZNF512B
Column: 13046_2023_2747_MOESM2_ESM.pdf-15-SNX10

Genes (38): ARHGEF17, ASAP3, CPNE3, CROT, CYB561D1, FAM185A, GLMP, GTF2I, H1-2, ICOSLG, ITPRID2, L1CAM, MACROD2, METAP1D, MOCS1, MYB, NRIP1, NRSN2, NXPH3, PCCB, PCYOX1L, PFN1, PIERCE1, POGLUT1, RHOBTB3, S100A6, SFXN2, SLC12A9, SLC2A4RG, SYT10, TCTN2, TECPR1, TMEM120B, TRIM45, TSPYL4, WDR5B, ZBTB46, ZNF783
Column: 13046_2023_2747_MOESM2_ESM.pdf-16-ENSG00000168350

Genes (40): ARHGEF17, ASAP3, CPNE3, CROT, CYB561D1, FAM185A, GLMP, GTF2I, H1-2, ICOSLG, ITPRID2, L1CAM, MACROD2, METAP1D, MOCS1, MT-ND4L, MT-ND5, MYB, NRIP1, NRSN2, NXPH3, PCCB, PCYOX1L, PFN1, PIERCE1, POGLUT1, RHOBTB3, S100A6, SFXN2, SLC12A9, SLC2A4RG, SYT10, TCTN2, TECPR1, TMEM120B, TRIM45, TSPYL4, WDR5B, ZBTB46, ZNF783
Column: 13046_2023_2747_MOESM2_ESM.pdf-16-DEGS2

Genes (37): ACO1, ARSG, ASL, ASTE1, ATP6V0E2, ATXN7L2, C19orf33, CASKIN1, CASTOR2, CEP70, CLBA1, CLK2, CMSS1, ENDOD1, EYA2, FAM193B, FAM50A, GSTM3, ITGA3, KIAA0753, MBD4, NBPF20, OSBPL7, PFKFB2, PGGHG, PLOD3, PLPPR2, POLR2A, RABEP1, RABGGTA, RWDD2B, SMIM30, SNAP29, SPIN3, STAT6, TDRKH, TMEM44
Column: 13046_2023_2747_MOESM2_ESM.pdf-17-ENSG00000132522; 13046_2023_2747_MOESM2_ESM.pdf-17-GPS2

Genes (39): ABCB8, ATP6V1C1, CFAP410, DPY19L4, DYNC2I1, EEFSEC, EHD2, EMC9, ERV3-1, FAM227B, FAT1, FOXRED2, GUSB, LAMA5, MAPK8IP3, MET, MLF1, MNT, NAB2, NAGK, NIT2, NR4A1, P4HA2, PCP4, RAB30, RANBP17, RBM43, RNF167, SCO1, SLC16A13, SMG6, SYTL1, TAX1BP3, TCIRG1, TLE1, TRAPPC1, TRIM56, TRIM69, VPS37B
Column: 13046_2023_2747_MOESM2_ESM.pdf-18-ENSG00000214944

Genes (40): ABCB8, ATP6V1C1, CFAP410, DPY19L4, DYNC2I1, EEFSEC, EHD2, EMC9, ERV3-1, FAM227B, FAT1, FOXRED2, GUSB, LAMA5, MAPK8IP3, MET, MLF1, MNT, MT-ND4, NAB2, NAGK, NIT2, NR4A1, P4HA2, PCP4, RAB30, RANBP17, RBM43, RNF167, SCO1, SLC16A13, SMG6, SYTL1, TAX1BP3, TCIRG1, TLE1, TRAPPC1, TRIM56, TRIM69, VPS37B
Column: 13046_2023_2747_MOESM2_ESM.pdf-18-ARHGEF28

Genes (37): ALKBH6, ANKFY1, ARF5, AZIN1, CHD3, CLIC3, DHX33, DZIP3, FBXO41, FIS1, GCC1, GUCY1A2, HCFC2, HENMT1, HLCS, HSD17B8, KLHL7, LIN37, MICOS10, MTERF3, MTG1, NAPEPLD, NCBP3, OSR2, PGAP3, PLCG1, PLD2, SDR39U1, SDSL, SGCB, SLC9A8, SPIDR, STMP1, TCTN1, TMOD2, TPCN1, ZNF248
Column: 13046_2023_2747_MOESM2_ESM.pdf-19-ENSG00000068615

Genes (39): ALKBH6, ANKFY1, ARF5, AZIN1, CHD3, CLIC3, DHX33, DZIP3, FBXO41, FIS1, GCC1, GUCY1A2, HCFC2, HENMT1, HLCS, HSD17B8, KLHL7, LIN37, MICOS10, MT-ATP6, MT-CO3, MTERF3, MTG1, NAPEPLD, NCBP3, OSR2, PGAP3, PLCG1, PLD2, SDR39U1, SDSL, SGCB, SLC9A8, SPIDR, STMP1, TCTN1, TMOD2, TPCN1, ZNF248
Column: 13046_2023_2747_MOESM2_ESM.pdf-19-REEP1

Genes (38): ARMC8, B4GALNT1, BICDL2, BMPR1B, CAPZA1, DCAF11, EFHC1, HACD2, IPO4, IRF2BP2, KLF13, LAMB2, LGALS8, LNX1, MDK, MDM4, MIS12, NAA40, PCDHGC3, PHLDB1, PISD, PON2, PSME1, RNF19A, SAMD10, SCAMP5, SEC24D, SERTAD4, SFXN1, SLC2A11, SNX24, SPIN2B, SUMF2, SYPL1, TESMIN, TNFSF13, TNRC18, VMP1
Column: 13046_2023_2747_MOESM2_ESM.pdf-20-ENSG00000122678

Genes (39): ARMC8, B4GALNT1, BICDL2, BMPR1B, CAPZA1, DCAF11, EFHC1, HACD2, IPO4, IRF2BP2, KLF13, LAMB2, LGALS8, LNX1, MDK, MDM4, MIS12, MT-ND6, NAA40, PCDHGC3, PHLDB1, PISD, PON2, PSME1, RNF19A, SAMD10, SCAMP5, SEC24D, SERTAD4, SFXN1, SLC2A11, SNX24, SPIN2B, SUMF2, SYPL1, TESMIN, TNFSF13, TNRC18, VMP1
Column: 13046_2023_2747_MOESM2_ESM.pdf-20-POLM

Genes (38): ABCC10, ACAD8, ACAD9, ACTR1B, AHCYL2, AMIGO1, ASNS, BACC1, BRD3OS, CALHM2, CHMP2A, DBNL, DNAJC30, ELAPOR2, ERMARD, EZH1, FADS1, FAM3C, FANCD2, FASTK, GFM1, HOXB7, ICA1, KRT19, MAN2C1, MICAL1, NCKAP5L, NPIPA1, PHTF2, PTCD2, RABL3, RBAK, RNF31, SPAG1, STAT2, TAX1BP1, THNSL1, TXNDC17
Column: 13046_2023_2747_MOESM2_ESM.pdf-21-ENSG00000175305; 13046_2023_2747_MOESM2_ESM.pdf-21-CCNE2

Genes (38): ARFRP1, ATP9A, C1orf216, CCDC57, CNOT4, CNPY4, DLX1, EBAG9, ENGASE, FLNA, GALNT11, GNAI2, GTF2IRD2, IGFBP5, KCTD1, MED11, NBPF15, OXR1, PI4KA, PNPLA8, PRLR, PRMT5, RET, SAMHD1, SEC22A, SH3PXD2B, SLC25A40, SLC4A8, SLCO4A1, SPAG7, SPICE1, TMEM25, TMEM79, TNPO3, TSLIG3C, UROS, ZNF316, ZNF718
Column: 13046_2023_2747_MOESM2_ESM.pdf-22-ENSG00000161036

Genes (39): ARFRP1, ATP9A, C1orf216, CCDC57, CNOT4, CNPY4, DLX1, EBAG9, ENGASE, FLNA, GALNT11, GNAI2, GTF2IRD2, IGFBP5, KCTD1, MED11, MT-CYB, NBPF15, OXR1, PI4KA, PNPLA8, PRLR, PRMT5, RET, SAMHD1, SEC22A, SH3PXD2B, SLC25A40, SLC4A8, SLCO4A1, SPAG7, SPICE1, TMEM25, TMEM79, TNPO3, TSLIG3C, UROS, ZNF316, ZNF718
Column: 13046_2023_2747_MOESM2_ESM.pdf-22-LRWD1

Genes (39): ABR, AHNAK, CAPZA2, CD47, CENPT, CREB3L4, CRIP2, CUEDC1, DALRD3, DLD, DVL2, EHD3, ELP5, ENOSF1, FRMD4A, IFT22, KLF10, LRRC20, LYSMD2, MAPRE3, MAST3, METTL16, MYO1C, NCEH1, NRCAM, PELP1, PKIB, PLP2, PNISR, PNMA1, RBM23, RBM28, SELENOW, SIPA1L3, SPTSSA, TMCC1, TRIP6, WDR62, ZNF692
Column: 13046_2023_2747_MOESM2_ESM.pdf-23-ENSG00000124193; 13046_2023_2747_MOESM2_ESM.pdf-23-SRSF6

Genes (41): ABHD11, CACNB3, CCNL2, CD59, CEP97, CLK4, CTNS, EHHADH, FAM162A, FAN1, FNDC10, GAS2L3, GPAM, GSTK1, HLTF, HR, HSPB1, KLHDC10, LMBR1L, LSM14B, NDEL1, OTUD4, P2RY2, PCMTD1, PHTF1, POLG2, RRAGD, S100A13, SCD, SFXN3, SKAP2, STRADA, SUMF1, SVIP, THAP7, TMEM106B, TMEM63A, TNK2, UNC13D, VAV3, ZNF467
Column: 13046_2023_2747_MOESM2_ESM.pdf-24-ENSG00000215440; 13046_2023_2747_MOESM2_ESM.pdf-24-NPEPL1

Genes (41): ADCK2, ANKRD13D, CEPT1, DDX39B, DUS4L, EMC6, EML2, EML3, FASN, FHOD1, GATB, GLI3, GMPR2, HNRNPUL2, IFT122, ISYNA1, KHNYN, LSM8, MAP3K6, MIMS2, MKLN1, MOCS2, MSRB2, MTPN, NDUFA5, PSMB6, RBM48, RPA3, SENP7, TARBP1, TINF2, TIPARP, TP53, TRIM41, TSR1, TXNRD3, VPS13B, VPS45, VPS9D1, WASL, WHRN
Column: 13046_2023_2747_MOESM2_ESM.pdf-25-ENSG00000137504; 13046_2023_2747_MOESM2_ESM.pdf-25-CREBZF

Genes (41): ABCB6, ABHD18, AIG1, AP4E1, ARHGEF5, ATP11B, ATP6V1F, BBS9, BCL7B, BLVRA, BUD23, CCS, COPS6, CUL9, ELMO3, ENO2, FCSK, GALK1, HMGCL, IFT80, INTS3, KCTD21, LTBP4, METTL2B, MOSPD3, MRPS22, OBSCN, OXSM, PEX11B, PJA1, POLR2K, PTCD1, SELENBP1, SH3BGRL2, SLC25A11, SLC50A1, STK3, TAFAZZIN, THNSL2, TM9SF1, ZZEF1
Column: 13046_2023_2747_MOESM2_ESM.pdf-26-ENSG00000132361; 13046_2023_2747_MOESM2_ESM.pdf-26-CLUH

Genes (39): ACSF2, ALDOC, ARGLU1, CASD1, CDCA7L, COA1, ENY2, EPHB4, FAM120C, GBA1, HMGN2, IMPDH1, KDM6B, KIF1C, KIFAP3, KSR2, MBOAT2, NBEA, NXPE3, PCED1A, PHLDB3, PHPT1, PIK3CB, PLAAT3, POMT2, PRKAR1B, PRKRIP1, RHBDD2, RPAIN, SHTN1, SIAE, SMPDL3A, SPPL2A, TBCB, TNNT1, TNS2, TPM1, UBE2H, WTAP
Column: 13046_2023_2747_MOESM2_ESM.pdf-27-ENSG00000143374; 13046_2023_2747_MOESM2_ESM.pdf-27-TARS2

Genes (39): AGK, AOPEP, AP2B1, BOLA1, CALCOCO1, COL18A1, COQ8B, COX17, CYTH3, DCAF13, DGKD, EFNA3, EIF5A, FBXO17, FITM2, FUCA1, GPSM2, LIPA, NEDD4, OBSL1, PIGS, PIP4K2B, PPDPF, PRPS2, RAB27A, RINT1, RRM2B, RUNX1, SCFD1, SSH3, STRIP1, STYXL1, TAF1C, TAF6, THTPA, TOPBP1, UBE2G1, ZMIZ2, ZNF780A
Column: 13046_2023_2747_MOESM2_ESM.pdf-28-ENSG00000181885; 13046_2023_2747_MOESM2_ESM.pdf-28-CLDN7

Genes (40): AP4B1, ARMC9, ATP5MC1, C1orf56, DCXR, ELMOD2, FAM217B, GCDH, GTPBP10, IFT57, KAT2A, LIMK1, LRP10, MAPK6, MPDU1, MRPL24, MSTO1, MTERF1, MYO5C, NBPF11, NDUFAF6, NIPAL2, NUAK1, PPP1R3B, PTDSS1, RECQL5, RHOD, RIDA, SENP3, SPPL2B, TCAF1, TENT5A, TRIM32, TTC7A, UBR5, UMAD1, YWHAG, YWHAZ, ZFAND2A, ZNF28
Column: 13046_2023_2747_MOESM2_ESM.pdf-29-ENSG00000081803; 13046_2023_2747_MOESM2_ESM.pdf-29-CADPS2

Genes (39): AKR7A2, ARHGEF9, B4GALT7, CBX3, CHD8, COX20, CYFIP2, DNAL1, EGFL7, EIF4A1, GOLGA1, HDAC11, ID2, IDS, IGFBP4, IL27RA, KAZALD1, LRIG1, MEIS3, NAPG, NOP9, OGG1, PARP2, PHF12, PHF23, PIGT, PMS2, POLI, PPP1R3D, RUSC1, SAMD11, SLC25A13, STX16, TGFB3, TIMELESS, TMEM120A, TMEM256, TSFM, ZNF219
Column: 13046_2023_2747_MOESM2_ESM.pdf-30-ENSG00000066629

Genes (40): AKR7A2, ARHGEF9, B4GALT7, CBX3, CHD8, COX20, CYFIP2, DNAL1, EGFL7, EIF4A1, GOLGA1, HDAC11, ID2, IDS, IGFBP4, IL27RA, KAZALD1, LRIG1, MEIS3, MT-CO1, NAPG, NOP9, OGG1, PARP2, PHF12, PHF23, PIGT, PMS2, POLI, PPP1R3D, RUSC1, SAMD11, SLC25A13, STX16, TGFB3, TIMELESS, TMEM120A, TMEM256, TSFM, ZNF219
Column: 13046_2023_2747_MOESM2_ESM.pdf-30-EML1

Genes (41): ABCA2, ARPP19, BCL9, CRELD1, CTDNEP1, DNAJB2, F12, GALNT6, GALNT7, GARS1, GATAD1, GNA12, GTPBP6, HAUS4, INTS2, IRX3, LRSAM1, MRM2, N4BP2, NFKB2, NIT1, NUP88, PEX1, PNN, POLR3GL, PPIC, PRORP, RHOC, RIPOR3, SND1, TFF3, TIMP1, TMOD3, TNRC6C, TOM1L2, TRIQK, TTC39C, UNG, UQCRB, ZHX3, ZNF37A
Column: 13046_2023_2747_MOESM2_ESM.pdf-31-ENSG00000114405; 13046_2023_2747_MOESM2_ESM.pdf-31-C3orf14

Paper: PMC10337103
